Source: Rummagene, which extracts columns of genes from supplementary tables. Genes are given as human symbols even where the study used another organism, and not in the table's order.

Genes (10): ATP5PF, F10, F11, F12, F2, F3, F5, F7, F8, F9
Column: pharmaceutics-15-02330.nxml--Formulation_Code
Caption: DAP is an example of a fine powder leading to agglomeration (Figure 9 and **Table 12**)  Hausner ratio of DAP raw material, F1, F5, F9, and F10, and their flow description [56]DAPF1F5F9F10

Genes (5): DAP, F10, F5, F9, MCC
Column: pharmaceutics-15-02330.nxml--Unnamed_0
Caption: DAP is an example of a fine powder leading to agglomeration (Figure 9 and **Table 12**)  Hausner ratio of DAP raw material, F1, F5, F9, and F10, and their flow description [56]DAPF1F5F9F10

Paper: PMC10535358
